Paper: PMC10806268 (part 42 of 167)
Source: Rummagene, which extracts columns of genes from supplementary tables. Genes are given as human symbols even where the study used another organism, and not in the table's order.

Column: mmc5.xlsx-h_all_v2022_1_Hs_symbols-Unnamed_120
Genes (1564): A1CF, AAAS, ABCA12, ABCA3, ABCB4, ABCD2, ABCE1, ABCG4, ABHD12, ABHD16B, ABL1, ABL2, ABRA, ACACB, ACAT1, ACE, ACOD1, ACOT11, ACOT7, ACOX1, ACP3, ACP5, ACTC1, ACVR1, ACVR2B, ADAM9, ADAMTS1, ADAMTS19, ADAMTS9, ADCY4, ADCY8, ADGRB1, ADH5, ADK, ADORA2A, ADRA1B, ADTRP, AFF1, AGFG1, AGO3, AGO4, AGTR2, AIFM1, AIMP1, AKR1C1, AKR1C2, AKR1C3, AKT1, AKT2, ALKBH4, ALOX15, AMACR, AMBP, ANAPC2, ANGPT1, ANK2, ANKH, ANKRD53, ANKRD54, ANKS1B, ANXA1, ANXA2, ANXA6, ANXA9, AP2A1, APAF1, APEX1, APLNR, APOA5, APOBEC3F, APOBR, APOE, APOL1, APPL1, APPL2, AQP1, AQP11, AQP9, ARAP1, AREG, ARG1, ARG2, ARHGDIB, ARHGEF2, ARID3A, ARL2, ARRB2, ARTN, ASAH2B, ASCC3, ASPH, ATCAY, ATF4, ATG14, ATG2A, ATG4B, ATM, ATOH8, ATP10B, ATP2A1, ATP2A2, ATP2B1, ATP2C1, ATP4B, ATP5IF1, ATP5MC3, ATP6V0A4, ATP6V1A, ATP6V1E1, ATP6V1G2, ATP6V1G3, ATP8B3, ATRX, ATXN7L3, AURKA, AURKB, AUTS2, AVPR1B, AZGP1, AZIN2, B2M, B3GNT6, B4GALT3, BACE1, BAD, BAG3, BAK1, BANF1, BBS4, BCAS3, BCL2, BCL2L1, BCL2L2, BCL3, BCOR, BDKRB2, BDNF, BGLAP, BICC1, BICD1, BIRC5, BIRC7, BLOC1S4, BMI1, BMP2K, BMP4, BMP7, BNIP3, BNIP3L, BOD1L1, BRCA1, BRI3BP, BRIP1, BRSK1, BTBD10, BTBD9, BTG3, BUB1B-PAK6, BUB3, C1QBP, C1QTNF1, C1QTNF4, C1QTNF5, C2CD3, C5AR1, C8B, C9, CAB39, CACNA1A, CACNA1C, CACNA1D, CACNA1F, CACNG5, CALCA, CALR, CAMK2A, CAMK2D, CAMKMT, CAPN5, CARTPT, CASP1, CASP8AP2, CASQ1, CASQ2, CAT, CATSPER4, CAV1, CAV3, CAVIN4, CBLB, CBX1, CCBE1, CCDC102B, CCDC117, CCDC42, CCDC71L, CCDC88C, CCDC92, CCL21, CCL23, CCL5, CCL7, CCN2, CCNH, CCNY, CCR5, CD14, CD207, CD209, CD36, CD38, CD40, CD40LG, CD47, CD55, CD63, CD74, CD81, CDC16, CDC25A, CDC25B, CDC42EP4, CDCA7L, CDH1, CDH19, CDK5R1, CDK5RAP2, CDK7, CDT1, CEMIP, CEP128, CEP192, CEP70, CES2, CFAP206, CFAP44, CFAP45, CFAP52, CFAP54, CFC1, CHADL, CHD3, CHD5, CHD8, CHEK1, CHGB, CHMP2A, CHMP4A, CHMP5, CHMP6, CHMP7, CHN1, CHRM4, CHRNA10, CHRNB3, CHRNB4, CHRNG, CHST10, CHTF18, CIT, CLCF1, CLCN6, CLDN18, CLDN19, CLDN3, CLDN7, CLEC12B, CLEC4D, CLEC7A, CLIC5, CLIP3, CLN8, CLNK, CLTRN, CLVS1, CMA1, CMTM6, CNGA1, CNIH2, CNKSR3, CNN2, CNOT2, CNOT7, CNOT8, CNP, CNR2, CNTN2, CNTNAP2, COL15A1, COL1A1, COL22A1, COL4A1, COL6A3, COL7A1, COL8A2, COP1, COPB1, COPG2, COPS5, COQ3, COX20, COX7B2, CPE, CPEB3, CPS1, CRABP2, CRAT, CREB3L4, CREBBP, CRKL, CRLF3, CRLS1, CRNKL1, CRTAM, CRYBA1, CRYBG3, CSK, CSNK1A1, CSNK1D, CSNK1E, CSPG4, CST1, CTBP2, CTCFL, CTLA4, CTNNA2, CTNNB1, CTNS, CTSK, CTSL, CTSS, CTSZ, CTTN, CX3CL1, CXCL16, CXCL2, CXCL6, CXCL9, CXCR1, CXCR2, CXCR3, CYBA, CYBB, CYFIP2, CYGB, CYP11B2, CYP19A1, CYP1B1, CYP20A1, CYP26B1, CYP2F1, CYP4F11, D2HGDH, DAB1, DAB2, DBF4B, DCK, DCLRE1B, DCP2, DCTN6, DCUN1D5, DDHD1, DDX54, DDX6, DEPDC1, DGKQ, DGKZ, DHODH, DHRS11, DIAPH1, DIAPH3, DKK1, DLC1, DLL4, DMAP1, DMC1, DMXL2, DNAJA1, DNAJA3, DNAJB1, DNAJC21, DNAJC8, DNM2, DOCK11, DOCK2, DPP4, DPYSL2, DRC4, DRC9, DRD1, DUS3L, DUSP12, DUSP3, DUSP6, DVL2, DYNC1H1, DYNC2H1, DYNLT1, DYRK2, DYRK3, DYSF, E2F7, EDA2R, EDEM2, EDN2, EDN3, EDNRA, EDNRB, EFNA1, EFNA3, EFNB1, EFNB2, EGF, EGFL7, EGR1, EHD3, EIF1AX, EIF2AK3, EIF2AK4, EIF4G1, EIF6, ELAPOR1, ELFN2, ELN, EME1, EML1, EML2, EMP2, ENG, ENPP1, ENPP6, ENSA, ENTPD7, EP300, EPB41L3, EPB41L5, EPG5, EPHA3, EPHA4, EPHB2, EPHB6, EPO, EPPK1, EPS15, EPS8, EPS8L1, EPS8L3, ERAP1, ERC2, EREG, ERI1, ERLEC1, ERP29, ESCO1, ESR1, ESR2, ESRRA, ETF1, ETS1, EVI5L, EXOSC1, EYA1, EZR, F2, F2RL1, F2RL3, FABP3, FABP5, FABP6, FADD, FAM169A, FANCF, FBLN1, FBXL5, FBXO31, FBXO45, FBXO5, FBXW7, FDXR, FEN1, FER, FER1L6, FERMT2, FEZF2, FFAR2, FFAR3, FGF1, FGF10, FGF19, FGF2, FGF23, FGF5, FGF9, FGG, FGR, FIGNL1, FJX1, FKBP4, FLNA, FLRT3, FOSB, FOXC1, FOXE1, FOXH1, FOXM1, FOXN3, FOXN4, FOXP3, FRRS1L, FUNDC1, FUZ, FXYD4, FYN, FZD10, FZD3, FZD6, GAB1, GABBR1, GABRA2, GABRA3, GAD2, GADD45A, GAL, GALK1, GALNT14, GALNT5, GATA1, GATA2, GATA3, GATA4, GATA5, GATM, GBP1, GCLM, GCNT2, GDF10, GDF15, GEMIN6, GFAP, GH1, GHR, GHRL, GIP, GLIPR2, GLS, GLUL, GLYATL3, GNAI1, GNAI2, GNB2, GNG12, GNGT1, GOLGA8M, GOLPH3, GOPC, GP1BA, GPC3, GPC6, GPER1, GPHRA, GPR132, GPR137, GPR176, GPR18, GPR27, GPSM2, GRAMD1A, GRB7, GREB1, GRIA1, GRIA4, GRIK2, GRIK4, GRIN1, GRIN2A, GRIN3A, GRM5, GRM6, GSDMD, GSK3A, GSK3B, GSPT1, GSS, GSTA5, GSTO1, GSTP1, GTF2A2, GTF2IRD1, GTSE1, GUF1, H1-10, H2AB3, H2AC13, H2AC15, H2AC18, H2AC19, H2BC1, H2BC12L, H2BC14, H2BC17, H2BC21, H2BC5, H2BC6, H2BC9, H3-3A, H3C1, H3C15, H3C2, H3C6, H3C8, H4C12, H4C15, H4C2, H4C4, H4C8, HAAO, HABP4, HACL1, HAL, HAMP, HAND1, HASPIN, HAUS3, HAUS6, HCAR1, HCAR2, HCN1, HDAC1, HDGFL2, HECW2, HEMK2, HERC2, HES1, HEXB, HEY2, HFE, HIF1A, HIP1R, HLA-C, HLA-DMA, HLA-DMB, HLA-DOA, HLA-DQA2, HLA-DQB1, HLA-G, HLCS, HLX, HMOX1, HNF1A, HNRNPA1L2, HNRNPL, HOXA11, HOXC11, HPGDS, HS6ST2, HSD17B11, HSD17B8, HSPA1L, HSPB6, HTR1B, HTR1E, HTR2B, HTR7, HTRA3, HUS1, HYAL1, HYAL2, HYAL3, HYAL4, HYDIN, ID1, IDE, IFNA13, IFNA14, IFNA2, IFNA6, IFNAR1, IFNB1, IFNG, IGF1, IGF2R, IGFBP1, IHH, IHO1, IL11, IL12B, IL12RB1, IL13, IL15, IL1B, IL1RAPL1, IL1RAPL2, IL20RB, IL22RA1, IL23A, IL31, IL34, IL4, IL4R, IMPA2, INAVA, ING5, INHBA, INPP5E, INPP5F, INPP5K, INSC, INSR, INTS3, IP6K2, IQGAP3, IRAK1, IRAK3, IRF3, ITGA5, ITGAM, ITGB1, ITGB2, ITGB3, ITIH4, ITPK1, ITPR3, JAK2, JMJD1C, JMJD6, JUN, KANK2, KANSL2, KAT2A, KAT2B, KAT5, KAT7, KCNA3, KCNA5, KCNAB3, KCNE1, KCNIP2, KCNJ2, KCNN2, KCNQ1, KCNQ3, KCNS1, KCNS2, KCTD13, KCTD8, KCTD9, KDM1A, KDM2A, KDR, KHDC1, KIF13A, KIF18B, KIF1A, KIF4B, KIRREL1, KISS1, KL, KLF14, KLF4, KLF5, KLHDC1, KLHDC3, KLHL22, KLHL25, KLHL40, KLRB1, KMO, KMT2E, KMT5C, KRI1, KRT1, KRT15, KRT16, KRT40, KRT81, KRTAP21-1, LACC1, LAG3, LAMA1, LAMA4, LAMB3, LAMTOR2, LANCL2, LAPTM5, LARP4, LAT, LBH, LBR, LCA5L, LCE1F, LCN1, LDHC, LEMD2, LEP, LEPR, LETM1, LGALS9, LGMN, LHX1, LHX9, LIG4, LIMA1, LIMK1, LIPN, LLGL1, LMAN2, LONP1, LPA, LRAT, LRP6, LRRC4, LRRC55, LRRC59, LRRC8D, LRRK2, LRRTM1, LSM14A, LTA, LTBR, LYN, LYZL4, LZTFL1, MACF1, MAEL, MAG, MAGEF1, MAP10, MAP2K5, MAP3K8, MAP4K4, MAP6, MAPK1, MAPK10, MAPK8IP3, MAS1, MAVS, MC1R, MCAT, MCL1, MDFIC, MDK, MED21, MED8, MED9, MEF2A, METTL16, MFN2, MFSD2A, MICA, MID2, MIF, MIMS2, MINK1, MKLN1, MKNK2, MKS1, MLH1, MLLT6, MLST8, MMD2, MME, MMP10, MN1, MPP1, MRPL35, MRPL40, MSH3, MSL3B, MSMO1, MSX2, MT1G, MT3, MTFMT, MTMR10, MTMR3, MTNR1B, MTOR, MTX1, MUC4, MUC7, MYADM, MYL9, MYO15A, MYO1G, MYO3B, MYOCD, MYOM1, MYOZ1, MYRIP, NAA30, NAAA, NAIP, NALF2, NAP1L3, NARS1, NAT10, NAXD, NCBP1, NCDN, NCKAP1, NDUFA5, NDUFA6, NDUFA9, NDUFAB1, NDUFB1, NDUFB9, NDUFS4, NDUFS6, NDUFS8, NECAB2, NELL1, NEURL1, NEUROG1, NFE2L1, NFE2L2, NFIC, NFYC, NGF, NHLRC4, NKX2-2, NKX3-1, NKX6-1, NKX6-2, NLGN1, NLGN4X, NLRP3, NLRP6, NME7, NMT2, NODAL, NOP53, NOS3, NOTCH2, NOX1, NOX3, NPBWR2, NPNT, NPPA, NPS, NPTN, NQO1, NR1D1, NR1H2, NR1H4, NRARP, NRIP2, NRN1, NRP2, NRROS, NSD2, NSG2, NSMCE2, NTAN1, NTF3, NTNG1, NTRK2, NTRK3, NUDT14, NUDT2, NUF2, NUP62, NUP93, NUP98, OAZ3, OFD1, OGT, OLFML2B, OLR1, OMD, OPRK1, OPRL1, OPRM1, OR12D3, OR2M5, OR2T6, OR4C46, OR4K13, OR4S2, OR5B17, OR6T1, OR9I1, OR9Q2, ORAI2, OSBP, OSBPL8, OVGP1, OXSR1, OXTR, P2RX1, P2RX2, P2RX3, P2RX4, P2RX5, P2RX7, P4HA2, P4HB, PAM, PAN3, PARK7, PARP9, PATJ, PATL2, PBX1, PC, PCDH15, PCDHA6, PCDHB9, PCID2, PCK1, PCNA, PCSK1N, PCSK4, PDCD4, PDE4B, PDE4D, PDE8A, PDGFA, PDGFB, PDGFD, PDGFRA, PDK3, PDK4, PDPK1, PDX1, PEG10, PELO, PEX2, PF4, PFN1, PGGHG, PGR, PHF10, PIAS1, PIAS4, PIDD1, PIGM, PIGO, PIGR, PIGU, PIH1D1, PIK3C2A, PIK3CA, PIK3R1, PIM1, PIM3, PINK1, PIP4K2C, PITPNM1, PITPNM3, PKD2, PLA2G2A, PLA2G3, PLA2G4D, PLCB2, PLCB4, PLCG1, PLD1, PLEK, PLEKHA3, PLEKHA6, PLEKHM1, PLK2, PLPP2, PLPP3, PLPPR5, PM20D1, PML, PMS1, POLDIP2, POLE, POLE3, POLR2J3, POLR3B, POMC, POP7, POPDC1, PPARA, PPL, PPM1A, PPM1L, PPP1CB, PPP1R12A, PPP1R13L, PPP1R14B, PPP3CA, PPP3R2, PPT1, PPY, PRC1, PRDX2, PRDX5, PRELP, PRICKLE1, PRKAA1, PRKAA2, PRKAR1A, PRKCD, PRKCI, PRKCQ, PRKCZ, PRKD1, PRKN, PRKX, PRLR, PROP1, PROX1, PRSS57, PSD, PSEN1, PSMB11, PSMB2, PSMB7, PSMB8, PSMB9, PSMC3IP, PSMD1, PSMD2, PSMD3, PSMD4, PSME4, PTAFR, PTCD2, PTCH1, PTEN, PTGDR, PTGDS, PTGER4, PTGIS, PTH, PTK2B, PTN, PTPN11, PTPN14, PTPN2, PTPRE, PTPRM, PTPRS, PXDN, PXT1, QKI, QTRT1, RAB12, RAB1B, RAB2B, RAB30, RAB3A, RAB3B, RAB3GAP1, RAB40A, RAB6B, RAB7A, RAC1, RAC2, RACGAP1, RAD54L, RAF1, RAG2, RALBP1, RALGPS2, RAN, RANBP2, RANGRF, RAP1A, RAP1GAP, RAP2C, RAPGEF4, RARA, RB1, RBM41, RBP4, RC3H1, RC3H2, RCN3, RCVRN, RECQL5, REG3A, RELA, RELL2, RENBP, RERE, REST, RETN, RFFL, RGS1, RGS18, RGS2, RGS4, RHOA, RIGI, RILPL2, RIMS4, RIPK1, RIPK3, RLF, RMND5A, RNASET2, RND1, RNF152, RNF180, RNF5, ROBO1, ROM1, RPA2, RPA4, RPGR, RPL10L, RPL17, RPL26, RPL7A, RPP30, RPS13, RPS15, RPS16, RPS2, RPS21, RPS3, RPS4X, RPS7, RRAGB, RRM2B, RRS1, RUSC1, RXFP2, S100A7, S1PR1, SAMD4A, SAMHD1, SATB2, SBF1, SCAF8, SCAND3, SCG3, SCGB3A1, SCN10A, SCNN1B, SCRIB, SDC2, SDC3, SDCBP, SDHAF2, SDHB, SEC13, SELENON, SEMA4A, SEMA5A, SEMA6D, SEMA7A, SEMG2, SENP1, SEPTIN1, SERBP1, SERPINA1, SERPINE1, SERPINF1, SERPINH1, SERPINI1, SET, SF3B3, SF3B6, SFRP1, SFXN4, SGCD, SGK3, SH3BP1, SH3RF2, SHC4, SHH, SHISA9, SHROOM1, SHTN1, SIDT2, SIN3A, SIPA1L3, SIRPA, SIRT2, SIRT6, SIRT7, SIX4, SIX6, SKOR2, SLC10A1, SLC10A3, SLC10A4, SLC12A6, SLC12A8, SLC16A1, SLC16A2, SLC16A3, SLC16A8, SLC17A7, SLC1A2, SLC1A3, SLC1A4, SLC22A12, SLC22A24, SLC22A9, SLC24A2, SLC24A3, SLC24A4, SLC25A18, SLC25A5, SLC25A51, SLC27A5, SLC29A1, SLC2A10, SLC2A4, SLC2A9, SLC30A8, SLC34A1, SLC35C1, SLC35D3, SLC5A11, SLC6A12, SLC7A1, SLC7A11, SLC9A5, SLCO2B1, SLCO3A1, SLCO4A1, SLIT2, SLIT3, SLITRK3, SLN, SMAD1, SMAD4, SMAD7, SMAP1, SMARCA2, SMARCA4, SMCR8, SMG6, SMPD3, SMURF1, SNAPIN, SNCA, SNRPG, SNX3, SNX8, SOCS3, SOCS4, SORCS2, SOS1, SOX8, SOX9, SP100, SPG11, SPINK5, SPO11, SPTBN2, SPTBN4, SRC, SREBF2, SRF, SRP72, SRSF6, SSB, SSBP3, SSPN, SSTR1, ST3GAL1, STAC2, STAP1, STAT1, STING1, STK10, STK24, STK36, STK38, STK39, STK4, STRA6, STT3A, STX1A, STX2, STX5, SUCLG2, SUMF1, SUN2, SUN3, SUN5, SUPT6H, SYCP2L, SYCP3, SYF2, SYK, SYNE2, SYNGR3, SYT4, SZT2, TAC3, TAF1C, TAF6, TAL2, TAOK2, TBC1D12, TBC1D4, TBC1D7, TBX1, TBX18, TBXT, TCF21, TCF7L2, TCN2, TEAD2, TEKT3, TENM2, TENT4A, TF, TFE3, TFR2, TGFB1, TGFB1I1, TH, THBD, THRA, THRAP3, THUMPD3, TIAM2, TIE1, TIGAR, TIRAP, TLK2, TLR3, TLR4, TLR9, TMC4, TMEM102, TMEM17, TMEM98, TMF1, TMLHE, TMOD3, TMPRSS3, TNF, TNFAIP3, TNFAIP6, TNFRSF19, TNFSF8, TNP1, TNR, TNRC6B, TOM1L2, TOMM34, TOMM7, TP53, TP63, TRAF2, TRAF3, TREX1, TRIM24, TRIM32, TRMT11, TRMT2A, TRMU, TRPM5, TRPV2, TSC2, TSPAN8, TSPO, TTC17, TTC21B, TTC39B, TTLL12, TTN, TUBA1A, TUBA3E, TUBAL3, TUBB, TUBB4A, TUBB4B, TULP3, TWF1, TXN, TXNRD3, TYRO3, TYROBP, TYW2, U2AF2, UACA, UBB, UBE2A, UBE2O, UBE2V1, UCMA, UCP2, UFSP2, UGT1A8, UGT2B28, UGT8, UHMK1, ULBP3, ULK2, UMODL1, UQCC2, UQCR10, USF3, USH1G, USP14, USP15, USP17L2, USP22, USP24, USP25, USP30, USP34, USP45, USP5, UTP18, UTS2R, VAMP7, VAMP8, VARS2, VAV1, VAX1, VCL, VCPKMT, VEGFA, VEGFC, VNN1, VPS16, VPS54, VSTM4, VSX2, WASF2, WASHC2C, WDFY3, WDR1, WDR45, WDR62, WDR81, WFDC3, WHRN, WLS, WNT3, WNT3A, WNT4, WNT5A, WNT6, WNT9A, WWP1, XBP1, XDH, XIAP, YKT6, YPEL5, YTHDC1, YTHDF1, YWHAH, ZC3H12A, ZC3H13, ZDHHC1, ZDHHC2, ZFP3, ZFP36, ZFP36L1, ZMYND10, ZMYND11, ZNF385B, ZNF462, ZNF580, ZNF683, ZNF703, ZNF830, ZNF91

Column: mmc5.xlsx-h_all_v2022_1_Hs_symbols-Unnamed_121
Genes (1548): AAMP, AANAT, ABCA12, ABCB11, ABCC10, ABCC4, ABCC6, ABCD1, ABCD3, ABCF1, ABHD17A, ABHD5, ABI3, ABRAXAS2, ACACB, ACAT2, ACD, ACE2, ACOT12, ACSL5, ACTB, ACTL6A, ACVR1, ACVR1C, ADA2, ADAM9, ADAT2, ADCY3, ADCY5, ADCY8, ADGRA2, ADGRE1, ADGRL1, ADIG, ADIPOQ, ADIPOR1, ADM5, ADRA1A, ADRA2A, ADRB2, AFF1, AGAP2, AGBL1, AGO4, AGRN, AHI1, AHR, AIP, AIPL1, AKAP13, AKAP6, AKR1C2, AKT1, AKT2, ALKBH1, ALOXE3, ALS2, ALX1, AMBRA1, AMER3, AMH, AMTN, ANAPC4, ANGEL2, ANGPT2, ANGPTL3, ANK3, ANKK1, ANKRD17, ANKRD2, ANO5, ANXA11, ANXA6, AP3D1, AP3S1, AP4M1, APEX1, APOD, APP, APPL1, AQP3, ARF6, ARHGDIG, ARHGEF10L, ARHGEF16, ARHGEF40, ARHGEF7, ARHGEF9, ARL13B, ARL6, ASB15, ASIC2, ASTL, ATF3, ATF7IP, ATG12, ATG14, ATG16L2, ATG2A, ATG4B, ATG9B, ATIC, ATMIN, ATP2A1, ATP2A3, ATP2B2, ATP2C1, ATP5F1B, ATP5ME, ATP6V0A1, ATP6V0D1, ATP6V1B2, ATP6V1D, ATP6V1G2, ATRIP, ATRN, ATRX, ATXN7, AURKB, AURKC, B2M, BACH2, BAD, BAG4, BANF1, BAX, BBS4, BCAR1, BCL11A, BCL2, BCL6, BDNF, BECN1, BEND6, BICC1, BICD1, BIK, BIN1, BLM, BLOC1S6, BMP2, BMP5, BMPER, BMPR2, BNIP3L, BOK, BORCS6, BRAF, BRCA2, BRD7, BRF2, BRS3, BSG, C1QTNF1, C1QTNF3, C1orf115, C2CD5, C5AR2, C8G, C9orf72, CAB39, CACNA1B, CACNA1C, CACNA1D, CACNA2D1, CACNG3, CACNG4, CALM1, CALR3, CAMLG, CAMSAP1, CAPRIN2, CASK, CASP1, CASP3, CASP6, CASQ2, CASR, CASTOR1, CATSPER4, CBFA2T3, CBL, CCDC141, CCDC69, CCDC8, CCL2, CCL21, CCL24, CCL8, CCN2, CCNB1, CCNE2, CCNG1, CCNI, CCNT1, CCR2, CCR3, CCR7, CCSAP, CCT5, CD163L1, CD300LF, CD36, CD38, CD63, CD74, CD81, CDC14B, CDC25C, CDC42EP3, CDK13, CDK20, CDK5RAP3, CEBPD, CELF6, CEMIP, CENPP, CEP128, CEP63, CEP78, CEP97, CETN1, CFH, CGAS, CHD4, CHI3L1, CHKB, CHMP4B, CHMP5, CHORDC1, CHRM1, CHRM5, CHRNA3, CHRNB4, CHRND, CHRNG, CHST5, CHST6, CHST9, CHSY3, CHUK, CISH, CIT, CLASP2, CLDN19, CLDN23, CLDN7, CLEC5A, CLIC2, CLIP1, CLP1, CLTCL1, CLTRN, CMTM5, CNGA2, CNIH2, CNN3, CNOT2, CNOT7, COG3, COL11A1, COL14A1, COL1A2, COL2A1, COL7A1, COMMD1, COP1, COPB1, CORO1C, COX4I2, COX5A, COX7A2L, CPA6, CPB2, CPEB4, CPT1A, CRABP2, CRAT, CRCP, CRIP1, CRK, CRKL, CRMP1, CRP, CRY2, CRYAB, CSNK1A1, CSNK1E, CSNK1G2, CSNK2A2, CSNK2B, CST2, CSTF2, CTAGE6, CTCFL, CTHRC1, CTNNA1, CTSL, CTSZ, CTTN, CUL5, CXCL12, CXCL3, CXCR2, CYBA, CYFIP1, CYLC1, CYP11B1, CYP17A1, CYP1A1, CYP21A2, CYP26B1, CYP26C1, CYP27B1, CYP2J2, CYP39A1, CYP4V2, CYP7B1, CYRIB, DAAM2, DAB2, DACT3, DAG1, DAGLA, DAP, DAPK1, DCANP1, DCDC1, DCK, DCST1, DCTN3, DCUN1D3, DCXR, DDX1, DENND1B, DENND4C, DHFR, DHFR2, DHRS3, DHX36, DHX8, DHX9, DIO1, DIPK2A, DIS3L2, DISC1, DISP3, DLL1, DMAP1, DMRT3, DNAAF11, DNAAF2, DNAI1, DNAI4, DNER, DNMT3A, DOCK8, DPP6, DPY19L2, DPYSL3, DRC7, DRD1, DRD2, DSCC1, DSEL, DTL, DTWD1, DUOX2, DUSP11, DUSP16, DVL1, DVL3, DYNC1H1, DYNC1LI1, DYNC2I1, DYNLT1, E2F1, E2F2, E2F7, EBNA1BP2, ECM1, EDEM3, EDN1, EDNRA, EDNRB, EFNA2, EFNA4, EFNB3, EGFL6, EGFR, EGR1, EGR3, EIF2AK2, EIF2S1, EIF3F, EIF3L, EIF4A3, EIF4E2, ELAVL1, ELK4, ELL2, ELOVL5, ELOVL6, ELP3, ELSPBP1, EMB, EMD, EML3, EML4, ENDOU, ENKUR, ENO4, EP300, EPHA10, EPHA5, EPHB3, ERBB2, ERBB3, ERCC1, ERMAP, ERP29, ERRFI1, ESR1, ESRRA, ESRRB, ETFDH, ETV1, EVC, EVL, EVPL, EXO1, EXOC2, EXOC3L1, EXOSC3, EXOSC9, EXT1, EYA4, EZR, F2, F3, FABP1, FABP5, FABP6, FAF1, FAM107A, FAM3A, FAM89B, FANCG, FASLG, FBN1, FBXO11, FBXO45, FBXO5, FBXO7, FBXW11, FBXW8, FCER1G, FCSK, FERMT2, FERMT3, FES, FFAR2, FGD1, FGF11, FGF2, FGF6, FGF8, FGFBP1, FGR, FHL3, FKBP10, FKBP1A, FKTN, FLNA, FLRT2, FLRT3, FLT1, FLT3, FMNL2, FOSL2, FOXD1, FOXK1, FOXL2, FOXO3, FPR1, FURIN, FUZ, FXN, FZD4, FZR1, G6PD, GAB1, GABARAP, GABBR1, GABRA1, GABRA3, GABRA4, GABRR3, GADD45A, GALNT12, GALNT18, GALR2, GAS6, GATA3, GBA1, GDF3, GDPD5, GEM, GFRA1, GGA1, GGA2, GHRL, GINS2, GINS4, GJA1, GJD4, GLI1, GLMN, GLS, GLYATL2, GLYCTK, GMPPB, GNA12, GNB3, GNB4, GNG4, GNG5, GNGT2, GOLGA4, GOLGA5, GOLGA6C, GOLPH3, GORASP1, GOT1, GP1BA, GP1BB, GPC5, GPD1L, GPHB5, GPI, GPR15LG, GPR37, GPX1, GPX7, GRAMD1B, GRB10, GRB2, GRB7, GREM2, GRID1, GRIK3, GRIK5, GRIN1, GRIN2A, GRIN2B, GRIN3B, GRIPAP1, GRK7, GRM6, GRP, GSC, GSK3B, GSTM1, GSTM2, GTF2B, GUCA1A, GUCY2F, GYPC, H2AB1, H2AC15, H2AC19, H2BC11, H2BC14, H2BC17, H2BC21, H2BC7, H2BC8, H3-3B, H3C10, H3C11, H3C14, H3C3, H4C13, H4C14, H4C6, H4C8, H4C9, HAMP, HAND2, HARS1, HAS2, HAUS6, HCK, HCN2, HCRTR1, HDAC1, HDAC2, HDAC3, HECTD3, HERPUD1, HERPUD2, HES7, HEYL, HIF1A, HIF1AN, HIGD2A, HINT1, HIPK1, HK1, HK2, HLA-B, HLA-C, HLA-DQB1, HLA-DQB2, HLA-DRA, HLA-DRB4, HMGA1, HMGB2, HMOX1, HMSD, HNF1B, HNRNPD, HNRNPK, HNRNPU, HOXB1, HOXD3, HPD, HPGD, HPS1, HSD17B8, HSF1, HSP90AA1, HSP90AB1, HSPA1A, HSPA1L, HSPA2, HTR2A, HTRA4, HTT, HYAL2, ID1, IDUA, IFI27, IFNA13, IFNA4, IFNA7, IFNG, IFNW1, IFT38, IFT46, IFT70A, IGF1, IGF1R, IGFBP2, IGHMBP2, IGL, IHO1, IL15, IL1R2, IL1RAPL1, IL20RA, IL23A, IL27RA, IL31RA, IL36RN, IL6, IL6ST, IL9, ILK, IMPACT, INAVA, ING2, INHA, INHBB, INO80, INPP1, INPP5F, INPP5K, INSR, IP6K2, IPCEF1, IPPK, IQANK1, IQGAP1, IQSEC2, IRAK4, IRF7, IRS1, IRS2, ISYNA1, ITGA4, ITGAV, ITGB1BP1, ITGB2, ITGB3, ITGB6, ITIH5, ITK, ITPR1, JAK2, JAM2, JAM3, JCAD, JDP2, JMJD6, JPH3, KANK1, KANK2, KANK3, KAT6B, KCNB1, KCNG4, KCNH8, KCNIP1, KCNJ10, KCNN3, KCNQ1, KCNQ4, KCNS1, KCNS2, KCNV2, KCTD4, KDM1A, KDM3A, KDM4A, KDM5A, KDM5D, KEAP1, KHDC3L, KHDC4, KIF18B, KIF3A, KIF4A, KIF9, KL, KLB, KLC3, KLHL22, KLHL25, KLHL3, KLK10, KLK11, KLRC1, KMT2E, KMT5B, KMT5C, KRT10, KRT17, KRT25, KRT72, KRT82, KRTAP10-4, KRTAP21-2, KRTAP6-1, LACRT, LACTB, LAGE3, LAMTOR1, LAPTM5, LARP4B, LAT, LBH, LCE1D, LCE2A, LCK, LDHAL6A, LDHC, LDOC1, LEAP2, LEPROT, LGALS3, LHCGR, LIF, LILRA5, LILRB4, LIMCH1, LIPA, LIPF, LOXL1, LPA, LPIN1, LPL, LRP1, LRRC32, LRRC47, LRRC52, LRRC74B, LRRK2, LTF, LYN, LYPLA2, MACROH2A1, MAD2L1, MAD2L2, MAF, MAFF, MAGI3, MAP1A, MAP1LC3A, MAP1LC3C, MAP2K1, MAP2K2, MAP2K6, MAP3K7, MAP9, MAPK14, MAPK15, MAPK8, MAPKAPK5, MAPRE1, MARK1, MARVELD3, MAX, MC4R, MCM8, MCOLN1, MCTP2, MDGA1, ME1, MECP2, MEF2A, MEF2C, MEN1, MET, METTL18, METTL3, MEX3C, MFSD2A, MGLL, MICALL2, MID2, MIDN, MIMS2, MINK1, MINPP1, MLH1, MLLT11, MLN, MLST8, MME, MMGT1, MMP12, MMP9, MMRN2, MMUT, MNAT1, MND1, MNDA, MOGS, MORC1, MORC2, MPDU1, MRPL38, MRPL45, MSH6, MSN, MST1R, MSX1, MT-CO2, MT1H, MT3, MTA1, MTHFD1, MTHFD1L, MTMR2, MTOR, MTPN, MUC5AC, MUCL1, MUL1, MX1, MYBPC3, MYC, MYD88, MYLK3, MYO18A, MYPN, MYPOP, NAA80, NAF1, NAGA, NANOS1, NANP, NAP1L4, NCAM1, NCAPH2, NCDN, NCF1, NCK1, NCOR1, NCSTN, NDST2, NDUFA1, NDUFA6, NDUFA7, NDUFB10, NDUFB2, NDUFB3, NDUFB7, NDUFB9, NDUFS8, NDUFV2, NEK10, NEK6, NEK7, NELL2, NEURL1, NEUROD1, NFIL3, NFIX, NFKBIB, NFKBIZ, NGF, NKAIN2, NKIRAS2, NKX2-2, NKX2-6, NKX3-1, NKX6-1, NLGN2, NLK, NLRC3, NLRP2, NLRP3, NME8, NMT1, NNT, NOAZFP, NOG, NOL11, NOP10, NOP53, NOPCHAP1, NOS1, NOTCH1, NOTCH2, NPC1L1, NPPB, NPTN, NQO2, NR1D2, NR1H2, NR1I2, NR4A2, NRBP2, NRG1, NRP1, NRROS, NSDHL, NSG2, NSUN3, NTF4, NTHL1, NTN1, NTRK1, NUB1, NUDT7, NUP214, NUS1, NXT2, OCSTAMP, ODF4, OGFOD1, OGT, OLFML2A, OLIG1, OPN3, OPN4, OR1L4, OR1S2, OR2AP1, OR4C6, OR4D5, OR4F21, OR4X2, OR5B21, OR8D2, OR9A2, OR9Q1, OS9, OSBP, OSBP2, OSM, OTUB2, OVOL2, P2RX3, P2RX4, P2RX6, P2RX7, P2RY1, P2RY10, PABIR1, PACS2, PAEP, PAFAH1B1, PAG1, PAIP2, PAK5, PAK6, PANX1, PANX3, PARK7, PARP1, PATL1, PAX2, PAX6, PBK, PCBD1, PCDH1, PCDHA5, PCDHB6, PCK1, PCSK1, PCYT1B, PDE2A, PDE9A, PDGFA, PDGFB, PDGFRB, PDHX, PDK4, PDPK1, PDX1, PDXK, PDXP, PDZD7, PDZD8, PER1, PEX2, PEX5, PF4, PFKL, PFN2, PHACTR4, PHB2, PHF10, PHLDA1, PI4KB, PIGG, PIGQ, PIGT, PIH1D1, PIK3C2B, PIK3CG, PIK3R1, PIK3R2, PIK3R3, PIK3R6, PIN1, PINK1, PIP5K1A, PITPNB, PJA2, PKD1L2, PLA2G15, PLA2G2D, PLA2G2E, PLA2G2F, PLA2G6, PLAT, PLCB3, PLCG2, PLD2, PLD3, PLEKHB2, PLK1, PLOD1, PLPP3, PMAIP1, PMPCA, PMPCB, PNMT, PNOC, PODXL, POLG2, POLR1A, POP7, POPDC1, PPFIA3, PPM1B, PPM1G, PPP1CA, PPP1R12B, PPP1R16B, PPP1R3G, PPP2CB, PPP2R1A, PPP2R1B, PPP3CB, PPP6C, PRDM1, PRDX5, PREX2, PRKAA1, PRKACA, PRKAG1, PRKAG2, PRKAG3, PRKAR1A, PRKCA, PRKCB, PRKCD, PRKCE, PRKCG, PRKCQ, PRKCZ, PRKRA, PRLHR, PRLR, PRM1, PRMT5, PROK2, PRPH2, PRRC1, PRRT2, PSAP, PSMA1, PSMB10, PSMB3, PSMB4, PSMB9, PSMD10, PSMD11, PSMD12, PSMD4, PSMD8, PTEN, PTGER3, PTGFR, PTGS1, PTGS2, PTH, PTHLH, PTK2, PTK2B, PTP4A3, PTPN22, PTPN23, PTPN6, PTPN7, PTPRA, PTPRB, PTPRC, PTPRF, PTPRN, PTPRO, PUM2, PYCARD, RAB11FIP2, RAB25, RAB30, RAB34, RAB3GAP1, RAB5A, RABGEF1, RAC2, RAD51C, RAD54B, RAF1, RALA, RANGAP1, RAP1A, RAP1B, RARA, RARB, RASA1, RASIP1, RASL11B, RB1, RBFOX3, RBM15B, RBM4, RBMY1B, RDH8, RECQL4, REEP4, RELA, REPS2, REST, RFPL1, RGS11, RGS18, RGS2, RHOA, RHOB, RHOD, RHOG, RHOT2, RHPN2, RICTOR, RIPK2, RLN3, RNF139, RNF169, RNF180, RNF186, RNF19B, RNF227, ROCK2, ROMO1, ROPN1, ROR1, ROR2, RORB, RORC, RP2, RPA4, RPGRIP1, RPH3A, RPH3AL, RPL10L, RPL26, RPL27, RPL36AL, RPL5, RPP30, RPP38, RPS14, RPS15, RPS17, RPS25, RPS27A, RPS4Y1, RPS4Y2, RPS6KB1, RPS7, RRAGC, RRAGD, RRM2, RRP12, RRP15, RTEL1, RUNX2, RUVBL2, RXFP1, S100A4, S100A9, S1PR3, SAMD4B, SAPCD2, SASH3, SC5D, SCAMP5, SCG2, SCIMP, SCN1B, SCNN1A, SCNN1B, SCNN1D, SCT, SDCBP, SDHC, SDHD, SEC13, SEC31A, SEC61A1, SEC61G, SELENOS, SELP, SEMA3E, SEMA4G, SEMA6A, SENP6, SERPINA4, SERPINB13, SERPINB2, SERPINB3, SERPINH1, SETD2, SF3B1, SFRP1, SFTPD, SGSM2, SH3BP5, SH3D19, SHANK1, SHH, SHOX2, SHROOM2, SIRT6, SIX1, SIX3, SKA2, SKAP1, SKIC3, SLC10A1, SLC10A2, SLC16A12, SLC16A2, SLC17A6, SLC17A8, SLC19A1, SLC1A5, SLC25A36, SLC25A4, SLC26A5, SLC26A6, SLC26A8, SLC26A9, SLC27A3, SLC2A5, SLC30A7, SLC35D2, SLC35E3, SLC38A2, SLC39A5, SLC45A3, SLC46A2, SLC4A10, SLC4A11, SLC4A9, SLC5A6, SLC6A13, SLC6A3, SLC7A7, SLC9A7, SLC9B1, SLCO1B3, SLCO3A1, SLF1, SLITRK4, SLTM, SMAD2, SMAD7, SMARCA4, SMARCB1, SMCR8, SMPD1, SMPDL3A, SMPDL3B, SMR3A, SNF8, SNRNP200, SNX12, SNX16, SOCS4, SOCS5, SORL1, SP3, SP6, SPARC, SPC24, SPC25, SPHK2, SPI1, SPOUT1, SPRED2, SPTA1, SPTBN4, SRC, SRF, SRPRA, SRSF4, SSB, SSTR2, ST6GAL1, ST6GALNAC3, ST6GALNAC6, STARD5, STAT1, STAU1, STAU2, STC1, STK3, STK33, STK4, STOML2, STRA6, STRAP, STRBP, STX3, STX5, STXBP1, SUCLG1, SUMO4, SUN2, SUN3, SUPT20H, SUV39H2, SUZ12, SYN3, SYNC, SYNPO2L, SYT15, SYVN1, TAF1B, TAF7, TAFA2, TAOK1, TAOK2, TARBP2, TARS3, TAS2R13, TBC1D16, TBC1D30, TBC1D32, TBX2, TCEAL7, TCF23, TCF25, TCL1B, TCTN2, TCTN3, TEK, TENT4A, TERF1, TERF2IP, TEX19, TF, TFAP2A, TFB1M, TFRC, TGFB1, TGFB3, THEM5, TICAM1, TIGAR, TIPE2, TIRAP, TK1, TKT, TLR2, TLR4, TMEM115, TMEM132E, TMEM225, TMEM229B, TMEM64, TMOD1, TMOD2, TMSB4X, TNF, TNFRSF10D, TNFRSF11B, TNFSF13, TNKS, TNNI3, TONSL, TOP3A, TOX3, TP53, TPPP2, TPR, TRAF6, TRAFD1, TRAPPC10, TREM2, TRERF1, TRIM15, TRIM31, TRIM46, TRIM58, TRPC5, TRPM4, TRPM7, TRPV1, TRPV4, TSG101, TSHZ3, TSKU, TSNAX, TSPAN17, TSPAN4, TTBK2, TTC19, TTC28, TTK, TTR, TUBA1C, TUBB2A, TUBB4B, TUBB8, TUBB8B, TULP3, TWIST1, TXN2, UBA52, UBC, UBE2B, UBE2O, UBE2V1, UBXN2B, UCN, UGT1A10, UGT1A6, UGT1A7, UHRF2, ULBP2, USF1, USP15, USP17L2, USP17L24, USP22, USP27X, USP3, USP33, USP36, VAMP7, VAV1, VAX2, VCL, VCP, VEGFB, VEGFD, VEZF1, VIP, VMA12, VPS39, VPS41, VPS4B, VSNL1, VSX1, WASF3, WASHC2A, WFDC10A, WFDC11, WLS, WNT1, WNT11, WNT3A, WNT4, WNT5A, WNT7B, WNT8A, WWP2, WWTR1, XG, YARS1, YWHAB, YY1, ZBP1, ZC3H12A, ZC3H18, ZCCHC8, ZCWPW2, ZDHHC12, ZEB2, ZFP36L2, ZMYND10, ZMYND11, ZNF16, ZNF324, ZNF572, ZNF597, ZNF675, ZNF816, ZNF830, ZP3
